Paper: PMC4306637
Source: Rummagene, which extracts columns of genes from supplementary tables. Genes are given as human symbols even where the study used another organism, and not in the table's order.

Column: v1.xml-Table_1-Protein
Genes (5): IRAK1, MAVS, PTPN22, STAT4, TREX1
